Paper: PMC6429165
Gene lists read by software from the paper's tables and supplementary files (Rummagene). Names were converted to human gene symbols, whatever the organism studied; row order is not kept.

Column: molecules-24-00876.nxml--No
Caption: several intermediate products. We investigated the reaction mechanisms in detail in previous research [40]. **Table 1**  Gas-phase reaction pathways and kinetic parameters of diethylzinc (DEZn) hydrolysisG1G2G3G4G5G6G7G8G9G10
Genes (6): BAG6, C6orf47, CLIC1, GPANK1, MSH5, PRB3
